Paper: PMC10547379
Source: Rummagene, which extracts columns of genes from supplementary tables. Genes are given as human symbols even where the study used another organism, and not in the table's order.

Column: Supplemental_Table_S5.xlsx-Table_S5A-Unnamed_5
Caption: by comparing the methylomes of old versus young LEps (see Methods; Supplemental Fig. S2A,B; **Supplemental Table S5**)
Genes (2085): AAK1, ABCA13, ABCA4, ABCB1, ABCC1, ABCC9, ABCG1, ABI3BP, ABLIM1, ABR, ABTB2, ACAD10, ACMSD, ACO2, ACOT11, ACOT2, ACOT7, ACOX1, ACOX3, ACOXL, ACSF2, ACSS1, ACTG2, ACTL6B, ACTN1, ACTN3, ACTN4, ACTR3C, ACTR5, ACVR1, ACYP2, ADAM12, ADAM17, ADAM18, ADAM19, ADAM8, ADAMTS1, ADAMTS12, ADAMTS14, ADAMTS15, ADAMTS16, ADAMTS17, ADAMTS2, ADAMTS5, ADAMTS7, ADAP1, ADARB1, ADARB2, ADCK1, ADCK5, ADCY5, ADCY9, ADD2, ADGRB1, ADGRF5, ADGRG1, ADGRV1, ADNP2, ADORA2A, ADORA2B, AFAP1, AFAP1L2, AFDN, AFF3, AFG2A, AFMID, AGAP3, AGBL1, AGBL4, AGER, AGK, AGMO, AGPAT3, AGPAT4, AHCYL2, AHDC1, AHNAK, AHR, AJAP1, AK5, AKAP1, AKAP13, AKAP6, AKIP1, AKT3, ALAD, ALDH1A1, ALDH1L1, ALDH1L2, ALDH4A1, ALG1L2, ALK, ALKBH5, ALPK1, ALPK2, AMACR, AMBRA1, AMPD1, AMPD3, ANGPT4, ANGPTL2, ANK1, ANK3, ANKFN1, ANKFY1, ANKH, ANKRD11, ANKRD13B, ANKRD23, ANKRD29, ANKRD40CL, ANKRD44, ANKRD50, ANKRD6, ANKS1A, ANKS1B, ANO1, ANTXR1, ANXA13, ANXA4, AOPEP, APBA2, APCDD1L, APOBEC3G, APOD, APP, APPL2, AQP1, AQP3, ARC, ARFGEF3, ARHGAP15, ARHGAP22, ARHGAP23, ARHGAP24, ARHGAP26, ARHGAP31, ARHGAP32, ARHGAP35, ARHGAP39, ARHGAP40, ARHGAP42, ARHGEF10L, ARHGEF11, ARHGEF12, ARHGEF16, ARHGEF17, ARHGEF28, ARHGEF3, ARID1B, ARID3A, ARID3B, ARK2C, ARL10, ARL3, ARMC2, ARPC2, ARRB1, ARSB, ARSG, ARSJ, ARSL, ART3, ASAP1, ASAP2, ASB1, ASH1L, ASPRV1, ASXL3, ATF6, ATG7, ATOSB, ATP10A, ATP2A3, ATP2B2, ATP2C1, ATP2C2, ATP4B, ATP5PF, ATP6V0A1, ATP6V0A4, ATP6V1C2, ATP8A2, ATP9A, ATXN1, AUTS2, AVEN, AVIL, B3GALT1, B9D1, BABAM2, BACE1, BACE2, BACH2, BAG3, BAIAP2, BAIAP3, BANP, BBS9, BCAM, BCAN, BCAR1, BCAR3, BCAS3, BCAS4, BCAT1, BCKDHB, BCL11A, BCL11B, BCL2, BCL7C, BDKRB2, BEGAIN, BFSP1, BGLAP, BHLHE41, BICC1, BICDL2, BLACAT1, BLCAP, BLM, BMERB1, BMP5, BMP6, BMP7, BMP8A, BMPER, BOC, BOK, BOP1, BPTF, BRF1, BRI3, BRINP1, BRSK2, BSN, BTBD3, BTBD9, BTC, BTD, BTG4, BTRC, BUB1B-PAK6, C11orf97, C13orf42, C19orf44, C1GALT1, C1QTNF2, C1orf141, C1orf174, C1orf21, C20orf96, C22orf15, C2CD2, C2CD4C, C2CD5, C3orf70, C6orf132, CA10, CA12, CA5A, CAB39, CACHD1, CACNA1C, CACNA1D, CACNA1I, CACNA2D2, CACNB4, CADM2, CADM4, CALD1, CAMK1D, CAMK2A, CAMK2B, CAMKK1, CAMKMT, CAMSAP2, CAMTA1, CAP1, CAPG, CAPN11, CAPN13, CAPN8, CAPN9, CAPZB, CARM1, CARMIL1, CARMIL3, CASP4, CASP5, CAVIN1, CAVIN2, CAVIN3, CBFA2T3, CBR4, CCBE1, CCDC102B, CCDC13, CCDC141, CCDC149, CCDC167, CCDC170, CCDC187, CCDC3, CCDC33, CCDC51, CCDC74A, CCDC88C, CCHCR1, CCN3, CCNJL, CCNYL1, CCSER1, CD180, CD247, CD300LG, CD34, CD55, CD6, CD81, CD82, CD8B, CD8B2, CDC14B, CDC42BPB, CDC42EP3, CDH12, CDH15, CDH18, CDH23, CDH3, CDH4, CDK14, CDK5RAP2, CDON, CDSN, CELF2, CELF4, CEMIP, CEMIP2, CENPU, CEP192, CERS3, CERS4, CERS6, CFAP100, CHAD, CHCHD3, CHCHD6, CHD1L, CHDH, CHL1, CHLSN, CHODL, CHRM3, CHST10, CHST12, CHST3, CHST7, CHSY1, CIITA, CIMAP2, CIMAP3, CIMIP2B, CIMIP2C, CIMIP4, CIMIP5, CIROZ, CLCF1, CLCNKB, CLDN11, CLEC16A, CLEC18A, CLEC4M, CLIC5, CLIC6, CLIP3, CLMP, CLSTN1, CLSTN2, CLYBL, CMC2, CMIP, CMTM4, CMYA5, CNGB1, CNIH3, CNN1, CNOT10, CNTN1, CNTN4, CNTN5, CNTNAP2, COG5, COG7, COL13A1, COL16A1, COL17A1, COL18A1, COL23A1, COL24A1, COL25A1, COL26A1, COL4A1, COL4A2, COL4A3, COL6A2, COL6A3, COL8A1, COL8A2, COLEC11, COMMD1, CORO2B, COTL1, COX7A1, COX7A2L, CPA1, CPA2, CPAMD8, CPNE5, CPPED1, CPQ, CPS1, CPT2, CPVL, CPXM2, CRB1, CRB2, CREB3L2, CREB5, CREM, CRIM1, CRTC1, CRTC3, CRY1, CRYGN, CRYL1, CSF1, CSF2RB, CSGALNACT1, CSMD1, CSMD2, CSNK1G2, CSNK2A2IP, CSRP1, CSRP2, CST5, CTDSPL, CTHRC1, CTIF, CTNNA1, CTNNA2, CTNNBIP1, CTNND2, CTTNBP2, CTXN1, CUBN, CUL4A, CUX1, CXXC5, CYB5R3, CYBC1, CYP1B1, CYP27A1, CYP39A1, CYP3A4, CYP4B1, CYP4F8, CYRIA, CYSTM1, CYTH1, CYTH3, DAAM2, DAB2, DAB2IP, DACH1, DACT2, DAGLA, DAPK1, DAXX, DBNL, DCLK1, DCT, DCTN1, DCUN1D3, DDR1, DEAF1, DELE1, DENND1A, DENND2A, DENND2B, DENND6B, DGKG, DGKH, DGKI, DGKZ, DIABLO, DIDO1, DIP2A, DIP2C, DIPK1C, DIPK2B, DIS3L2, DKK3, DLC1, DLEC1, DLG2, DLGAP1, DLGAP2, DMPK, DNAAF5, DNAH10, DNAH11, DNAH3, DNAJB13, DNAJB2, DNER, DOCK1, DOCK10, DOCK4, DOCK8, DOK3, DOK6, DOP1B, DPF3, DPP6, DPP9, DPT, DRAM1, DRC1, DRC11, DRC8, DROSHA, DSC1, DSCAM, DSCAML1, DST, DUSP2, DUSP22, DUSP29, DUSP4, DUSP5, DYM, DYSF, DZIP1, EBF3, ECE1, ECM2, ECRG4, EDAR, EDARADD, EDN3, EDNRA, EED, EEPD1, EFCAB6, EFCAB8, EFCC1, EFEMP1, EFHD2, EFNA5, EFR3B, EGFLAM, EGFR, EGR1, EGR2, EHD2, EIF2AK4, EIF4G3, ELF5, ELFN1, ELL, ELMO1, ELOVL2, EMILIN1, EML6, ENG, ENOX1, ENPP2, ENPP3, ENTREP1, ENTREP2, EPB41L2, EPC1, EPCIP, EPHA10, EPHB1, EPN3, EPS15L1, EPS8L1, ERC2, ERG, ERGIC1, ERI1, ERMARD, ERN2, ESM1, ESR1, ESRRG, ESYT3, ETNK2, ETS1, ETV1, ETV6, EVA1A, EVI5L, EVL, EXD1, EXD3, EXOC2, EXOC4, EXOSC10, EXTL1, EYA2, EYS, FA2H, FAAP20, FABP6, FAH, FAM107B, FAM117A, FAM117B, FAM124A, FAM131A, FAM13B, FAM171B, FAM174B, FAM178B, FAM184B, FAM204A, FAM240C, FAM241B, FAM47E, FAM53B, FAM78B, FAM81B, FANCC, FARP1, FARP2, FARS2, FAT3, FAXC, FBLN1, FBN1, FBN3, FBRSL1, FBXL18, FBXL19, FBXO17, FBXO21, FBXO36, FBXW10, FBXW11, FBXW8, FCGBP, FDCSP, FGD5, FGF1, FGF2, FGF22, FGFR2, FGGY, FHAD1, FHIT, FHL2, FHOD3, FKBP9, FLII, FLVCR2, FMOD, FNDC1, FNDC3B, FNDC4, FNIP2, FOSL2, FOXH1, FOXN3, FOXO1, FOXO3, FOXP1, FOXRED1, FOXS1, FRAS1, FRMD3, FRMD4A, FRMD5, FRMD6, FRMD8, FRMPD1, FRMPD2, FRY, FRZB, FSD1L, FSD2, FSIP1, FSTL4, FTO, FUT5, FUT8, FUT9, FXYD1, GAA, GABBR1, GABRD, GABRG3, GABRR2, GADL1, GAL3ST2, GALNT10, GALNT14, GALNT18, GALNT5, GALNT7, GALNTL5, GALNTL6, GAMT, GAN, GANC, GARRE1, GAS7, GASK1B, GATAD2A, GATM, GBP6, GCLC, GDF11, GDF5, GDPD5, GFRA1, GGA3, GHRH, GJA1, GJA5, GLB1, GLDC, GLDN, GLI2, GLI3, GLIS1, GLIS2, GLIS3, GLYATL3, GM2A, GMDS, GMPR, GNA14, GNAL, GNB1L, GNB5, GNG12, GNG7, GOLM1, GPC1, GPC6, GPR137B, GPR139, GPR156, GPR15LG, GPR160, GPR161, GPR31, GPR55, GPR63, GPR85, GPT, GPX5, GRAMD1A, GRAMD1B, GRAMD2A, GRAMD2B, GRAMD4, GREB1L, GRIK1, GRIK3, GRIK4, GRIN2A, GRIN2B, GRIP1, GRIP2, GRK5, GRM5, GRM7, GSE1, GSN, GSS, GSTO2, GTF2I, GTF2IRD1, H6PD, HADHB, HAPSTR1, HCAR1, HCN4, HDAC4, HDAC5, HDDC2, HECTD4, HERC1, HERC3, HEXB, HHAT, HHIP, HHIPL1, HILPDA, HIPK2, HIVEP3, HK1, HLCS, HLF, HMCES, HMGXB3, HNF4G, HNRNPM, HOXC4, HPD, HPSE2, HRK, HS3ST1, HS6ST3, HSD17B12, HSD17B2, HSD17B3, HSDL2, HSPG2, HTR2A, HTR2C, HTR7, HTRA1, HUNK, HYCC1, IBA57, ICA1, ICA1L, IDI1, IFFO1, IFFO2, IFITM10, IFNLR1, IGFBP2, IGFBP7, IGSF23, IGSF5, IGSF9, IL17B, IL17RD, IL17RE, IL31RA, IL33R, IL34, INCENP, INO80, INPP1, INPP4B, INPP5A, INPP5B, INPP5F, IPCEF1, IQANK1, IQCE, IQSEC1, IRAG1, IRAK2, IRF2, IRF2BP1, IRF6, IRF9, IRS2, ISLR, ISM1, ITGA11, ITGA3, ITGA4, ITGA9, ITGAM, ITGB1, ITGB1BP1, ITGB6, ITGB7, ITGBL1, ITIH1, ITPK1, ITPR1, ITSN1, IWS1, JAK1, JAK3, JAM2, JARID2, JAZF1, JPH2, KALRN, KANK1, KANK2, KAT14, KATNIP, KAZALD1, KAZN, KCMF1, KCNAB3, KCNB2, KCND3, KCNG2, KCNH2, KCNIP1, KCNK3, KCNMA1, KCNQ1, KCNQ4, KCNT1, KCTD1, KCTD15, KDM1B, KDM4B, KDM4C, KDR, KHDC1, KHDRBS3, KIAA0513, KIAA0753, KIAA1217, KIAA1549L, KIAA1614, KIAA1755, KIF16B, KIF19, KIF21B, KIF24, KIF25, KIF5C, KIF6, KIRREL1, KIRREL3, KISS1, KITLG, KLF12, KLF13, KLF16, KLF3, KLF7, KLHDC8A, KLHL25, KLHL26, KLHL29, KLHL3, KLHL32, KLK8, KLRG1, KMO, KMT5B, KMT5C, KRT14, KRT23, KRT4, KRT5, KRT8, KRTAP29-1, KSR1, KSR2, L3MBTL1, L3MBTL4, LAMA1, LAMA2, LAMA4, LAMB1, LAMC1, LBP, LCA5, LCMT1, LCN15, LCN8, LCOR, LDB3, LDLRAD3, LDLRAD4, LDLRAP1, LEF1, LFNG, LGI1, LGR4, LGR6, LHFPL6, LHPP, LIG1, LIMA1, LIMCH1, LIMS1, LIN54, LIPA, LIPC, LIX1, LLGL2, LMCD1, LMF1, LMO7, LMOD1, LMX1B, LOC102724197, LOC112694756, LONRF2, LOXL1, LPAR5, LPIN2, LRBA, LRIG1, LRIT1, LRMDA, LRP1, LRP1B, LRP2, LRRC2, LRRC3B, LRRC4C, LRRC74A, LRRC8A, LRRC8B, LRRC8D, LRRC8E, LRRN2, LSM14B, LSS, LTBP1, LTBP2, LXN, LY6K, LYPD6, LYSMD4, LYST, LZTS1, MACF1, MACROD1, MACROD2, MAD1L1, MAEA, MAFG, MAGI1, MAMDC2, MAML2, MAML3, MAN1C1, MANBAL, MAOB, MAP1B, MAP2K6, MAP3K7CL, MAP4, MAP4K4, MAP6D1, MAP7, MAP7D1, MAPK1, MAPRE3, MARCHF8, MARK1, MAST2, MAST4, MAT2B, MAU2, MBNL2, MBOAT1, MBP, MCF2L, MCOLN2, MCPH1, MCTP1, MDFIC, MECOM, MED27, MEF2A, MEF2C, MEGF11, MEGF6, MEIS2, METTL21C, METTL24, MFAP2, MFAP4, MGAT1, MGAT5, MGAT5B, MGLL, MGST2, MICAL2, MICAL3, MICU1, MILR1, MIMS2, MINDY3, MINK1, MINPP1, MITF, MLIP, MLLT10, MLN, MLXIP, MMAA, MMRN1, MN1, MOK, MON2, MORN1, MPP7, MPPED2, MPRIP, MRC2, MRM3, MRPL4, MRPS27, MRPS6, MRTFA, MSI1, MSI2, MSRB3, MTA2, MTCL1, MTERF1, MTHFD2, MTMR11, MTMR12, MTMR7, MTOR, MTSS1, MTURN, MTUS1, MTUS2, MUC16, MUC5B, MUSTN1, MVB12B, MX1, MXI1, MXRA7, MXRA8, MYBBP1A, MYBPHL, MYCBPAP, MYH10, MYH11, MYH2, MYL9, MYLK, MYMX, MYO10, MYO7A, MYO7B, MYOF, MYOZ2, MYT1L, N4BP2L1, NAA40, NAAA, NAALADL1, NAB2, NACC1, NACC2, NAV2, NBAS, NBDY, NBEA, NBEAL2, NCALD, NCAM1, NCAPD2, NCK2, NCKAP1, NCKAP5, NCOR2, NCS1, NDEL1, NDRG2, NDUFS7, NEB, NEBL, NEDD4L, NEDD9, NEGR1, NEK11, NELFA, NELL1, NEMP1, NETO2, NEU2, NFAM1, NFASC, NFAT5, NFATC1, NFATC2, NFIA, NFIB, NFIC, NFX1, NGFR, NHEJ1, NIBAN1, NIBAN2, NID1, NID2, NIPAL2, NKAIN3, NKD1, NKD2, NLN, NMNAT2, NNMT, NOL12, NOL3, NOL4L, NOMO1, NOMO2, NOS1AP, NOXA1, NPAS3, NPHP4, NPR1, NR1I2, NR3C1, NRAP, NRARP, NRG1, NRG2, NRG3, NRP2, NRSN1, NRXN1, NSMCE1, NT5DC2, NT5DC3, NTF4, NTM, NTN1, NTN4, NTRK2, NTRK3, NTSR1, NUP93, NVL, NXN, OAZ2, OCA2, ODAD1, ODAD3, OGFOD3, OIT3, OLFML2A, OLFML2B, OPA3, OR10H1, OR2V2, OR9I1, OSBP2, OSBPL8, OSR1, OSTF1, OSTN, OTOF, OTOGL, OTULINL, OVCH1, OVOL2, OXR1, OXTR, P2RX1, P2RX7, P3H1, P3H2, PACSIN2, PADI3, PAFAH1B2, PAK6, PALLD, PALM2AKAP2, PANX2, PAPPA2, PAQR7, PARD3B, PARD6G, PARN, PARP15, PARVA, PARVB, PAX5, PAX7, PBX1, PBX3, PC, PCBP3, PCDH7, PCED1B, PCGF3, PCLAF, PCLO, PCMTD2, PCP4, PCSK5, PCSK6, PDE11A, PDE1C, PDE4D, PDE7B, PDE9A, PDGFA, PDGFD, PDGFRA, PDIA4, PDLIM1, PDLIM4, PDLIM7, PDSS2, PDXK, PDZD2, PDZRN3, PEAR1, PEBP4, PEPD, PEX11G, PEX14, PFKFB3, PFKFB4, PFKP, PFN2, PGBD3, PGBD5, PGPEP1, PGS1, PHACTR1, PHACTR3, PHC2, PHF2, PHF21A, PHKB, PHLDA3, PHLDB1, PHLPP1, PI15, PID1, PIK3AP1, PIK3C2G, PIK3CD, PIK3R1, PIP4K2A, PIP5K1C, PITPNC1, PITPNM2, PITPNM3, PKD1, PKD1L1, PKD1L2, PKD2, PKNOX1, PKNOX2, PKP1, PKP3, PLAAT3, PLAAT5, PLAC8L1, PLAT, PLB1, PLCB1, PLCD1, PLCD3, PLCE1, PLCG1, PLCG2, PLCL1, PLD1, PLD5, PLEKHA2, PLEKHA4, PLEKHA8, PLEKHG1, PLEKHG4B, PLEKHG5, PLEKHH1, PLEKHM3, PLEKHO1, PLIN4, PLPP1, PLPP4, PLPP7, PLS3, PLXDC2, PLXNA2, PLXNA4, PMP22, PMS1, PNPLA7, POC1B, POPDC2, PPARA, PPARGC1A, PPARGC1B, PPFIA3, PPFIBP1, PPIL2, PPM1F, PPM1H, PPP1R12A, PPP1R18, PPP1R36, PPP2R1A, PPP2R2A, PRDM10, PRDM11, PRDM6, PREX1, PRICKLE2, PRKAG2, PRKAR1B, PRKCA, PRKCD, PRKCE, PRKCH, PRKCZ, PRKN, PRODH, PRR14L, PRR36, PRR5L, PRRG4, PSAT1, PSD3, PSME4, PTCH1, PTER, PTGER3, PTGIR, PTK2, PTK6, PTK7, PTMS, PTPN21, PTPN3, PTPRD, PTPRE, PTPRF, PTPRG, PTPRM, PTPRN2, PTPRT, PUS7, PXDN, QRFPR, QTGAL, R3HCC1, R3HDM1, RAB11FIP4, RAB20, RAB27A, RAB30, RAB31, RABGEF1, RAD21, RAD51B, RADIL, RAI1, RALA, RALGPS1, RAMP1, RANBP3, RAP1GAP2, RAPGEF1, RAPGEF3, RAPGEF4, RARB, RARRES1, RARRES2, RASAL1, RASGEF1A, RASGEF1B, RASGEF1C, RASGRF1, RASGRP1, RASSF5, RASSF6, RAX2, RB1, RBBP8NL, RBKS, RBM19, RBM20, RBM33, RBM47, RBMS1, RBMS3, RBP1, RCAN1, RCBTB2, RCSD1, RELB, RELL1, RETREG1, REX1BD, RFTN1, RFX1, RFX2, RFX8, RGCC, RGPD8, RGS12, RGS3, RGS5, RGS6, RGS7BP, RGS8, RHEX, RHOBTB2, RHOH, RHOJ, RILPL1, RIMS4, RIN2, RIPK1, RIPOR2, RNF152, RNF183, RNF213, RNF216, RNF220, RNF223, ROBO1, ROR1, ROR2, RORA, RP1L1, RPGRIP1L, RPH3A, RPH3AL, RPRD2, RPS6KA2, RPS6KA5, RPTOR, RREB1, RRM2, RSBN1L, RSPH9, RSRC1, RSU1, RTN4, RTN4RL1, RTP4, RUNX1, RUNX3, RXRA, RYR1, RYR2, SAMD14, SAMD4A, SAMD5, SAMTOR, SANBR, SARDH, SASH1, SBK2, SCAMP5, SCARB1, SCD5, SCFD2, SCGB1D4, SCGB2A2, SCML4, SCN2B, SCN8A, SCNN1A, SCNN1D, SCOC, SCRG1, SCRT2, SDC3, SDHAF3, SDHB, SDK1, SDK2, SEC14L1, SEC14L2, SEC14L5, SEC16A, SEC24D, SECTM1, SEL1L3, SEMA3C, SEMA3E, SEMA3F, SEMA4A, SEMA4B, SEMA4D, SEMA5B, SEPTIN2, SEPTIN3, SEPTIN5, SEPTIN8, SEPTIN9, SERGEF, SERINC5, SERPINA12, SERPINA5, SERPINB5, SERPINB9, SERPINF1, SERPINF2, SERPINI1, SETBP1, SETD3, SETD4, SETMAR, SGCZ, SGIP1, SGK1, SGTA, SH2B2, SH2D4B, SH2D5, SH3BGR, SH3BP4, SH3GL3, SH3PXD2A, SH3RF2, SH3RF3, SH3TC1, SHANK2, SHANK3, SHB, SHC1, SHC4, SHISA2, SHISAL1, SHROOM3, SIDT1, SIL1, SIPA1L2, SIPA1L3, SIRAL2, SIRPA, SIRT2, SKAP2, SKI, SKIDA1, SLC14A2, SLC15A4, SLC16A12, SLC16A7, SLC17A9, SLC1A1, SLC1A3, SLC20A2, SLC22A23, SLC24A3, SLC24A4, SLC25A21, SLC25A25, SLC25A26, SLC25A48, SLC27A1, SLC27A3, SLC27A6, SLC28A1, SLC29A1, SLC2A14, SLC34A2, SLC35H1, SLC37A4, SLC38A1, SLC39A11, SLC41A3, SLC44A3, SLC45A2, SLC45A4, SLC47A1, SLC4A5, SLC52A3, SLC5A11, SLC66A3, SLC6A11, SLC7A1, SLC7A11, SLC7A4, SLC7A5, SLC7A8, SLC9A1, SLC9A2, SLC9A3, SLC9A7, SLC9A9, SLC9D1, SLCO2A1, SLCO2B1, SLCO3A1, SLCO5A1, SLIT2, SLX4IP, SMAD3, SMAD6, SMARCA4, SMARCD3, SMCO4, SMIM12, SMIM2, SMIM3, SMIM31, SMOC1, SMTNL2, SMYD1, SMYD2, SMYD3, SMYD4, SNAI2, SNAP29, SNN, SNTB1, SNTG2, SNX21, SNX29, SNX7, SORBS1, SORBS2, SORCS1, SORCS2, SORT1, SOST, SOX15, SOX5, SP110, SPAG9, SPARC, SPARCL1, SPATC1L, SPECC1, SPEF2, SPEG, SPIDR, SPINT2, SPMAP2, SPMIP2, SPON1, SPRED2, SPRTN, SPRY2, SPSB4, SPTB, SPTBN5, SPTSSB, SRC, SRCAP, SRCIN1, SREBF2, SRPK2, SRRM1, SSBP3, SSPN, SSR3, ST3GAL2, ST3GAL5, ST3GAL6, ST6GALNAC3, ST6GALNAC5, ST8SIA2, STAB2, STAM2, STAU2, STEAP1B, STIM2, STK10, STK11, STK17A, STK32C, STK35, STK39, STK40, STOM, STOX2, STPG4, STRA6, STRIP1, STRN3, STX8, STXBP1, SUFU, SULF2, SULT1A1, SUMO3, SUSD2, SUSD6, SUZ12, SV2B, SVIL, SVOPL, SYK, SYN2, SYNC, SYNDIG1, SYNJ2, SYNM, SYNPO, SYT12, SYT7, SYT8, SYTL3, SZRD1, SZT2, TAB1, TAB2, TACC1, TAF4, TAFA1, TAFA5, TANC2, TAOK3, TATDN2, TBC1D14, TBC1D16, TBC1D22A, TBC1D4, TBC1D9, TBCD, TBCEL-TECTA, TBL1XR1, TBX3, TBX4, TCAIM, TCF23, TCF7, TCF7L1, TCTN1, TDRP, TEAD1, TEAD3, TECR, TEKT5, TELO2, TENM2, TENM4, TENT5A, TES, TESC, TET3, TEX261, TF, TFAP2B, TFAP2C, TFAP2E, TFEB, TFF2, TFF3, TG, TGFB1I1, TGFBR3, TGFBRAP1, THEMIS2, THPO, THSD4, THSD7B, THUMPD2, TIAM1, TIAM2, TIGD6, TIMP2, TJP1, TJP2, TLCD3B, TLE2, TLE4, TLN1, TLN2, TLR5, TMC6, TMCC2, TMCC3, TMCO4, TMEM117, TMEM127, TMEM132D, TMEM163, TMEM164, TMEM175, TMEM178B, TMEM192, TMEM26, TMEM266, TMEM278, TMEM94, TMIGD3, TMOD1, TMPRSS3, TMPRSS4, TMTC1, TNFAIP1, TNFAIP3, TNFRSF19, TNFRSF1B, TNFSF4, TNIK, TNK2, TNKS, TNNT3, TNRC6A, TNRC6B, TNS1, TNS3, TNS4, TNXB, TOGARAM2, TOLLIP, TOM1L2, TOP2B, TOR3A, TP53I13, TP63, TPCN1, TPM2, TPRG1, TPST1, TPTEP2-CSNK1E, TRABD2B, TRAF3IP2, TRAF7, TRAM2, TRAPPC9, TREH, TREM2, TRHR, TRIB2, TRIM29, TRIM43, TRIM43B, TRIM51G, TRIM62, TRIM66, TRIO, TRIOBP, TRMT44, TRMT9B, TRPC1, TRPM1, TRPV3, TSC2, TSHZ1, TSHZ2, TSNARE1, TSPAN13, TSPAN15, TSPAN16, TSPAN18, TSPAN3, TSPAN33, TSPAN5, TSPAN9, TSPEAR, TTC12, TTC21B, TTC7A, TTC7B, TTLL11, TTLL4, TTYH2, TUBA1B, TUBAL3, TUBB2A, TULP3, TULP4, TUT7, TWSG1, UBAP1, UBE2J2, UBE2QL1, UBE4B, UBR3, UBXN6, UCHL1, ULK4, UMODL1, UNC13B, UNC13C, UNC5B, UNC5C, UNC79, UNC93B1, UROC1, USB1, USH2A, USP16, USP20, USP31, USP50, UST, UTP20, UTP25, UTS2R, UVRAG, UVSSA, UXS1, VAC14, VASH1, VAV2, VGLL3, VGLL4, VIL1, VIPR1, VIPR2, VIT, VPS35L, VPS36, VPS37C, VPS53, VSIG10, VSIG10L2, VSTM4, VTI1A, VWA3A, VWA3B, WDR20, WDR25, WDR72, WDR81, WDR86, WHRN, WIPF3, WLS, WNK2, WNT3, WNT4, WNT5B, WNT7B, WWOX, WWTR1, XAF1, XIRP2, XPNPEP1, XXYLT1, XYLT1, ZAN, ZBTB16, ZBTB20, ZBTB49, ZBTB5, ZBTB7A, ZBTB7C, ZDHHC14, ZDHHC23, ZDHHC24, ZDHHC3, ZFR, ZFTA, ZFYVE16, ZFYVE28, ZHX2, ZHX3, ZMIZ1, ZNF195, ZNF267, ZNF273, ZNF285, ZNF331, ZNF358, ZNF365, ZNF385A, ZNF385C, ZNF395, ZNF429, ZNF469, ZNF516, ZNF521, ZNF532, ZNF536, ZNF558, ZNF587B, ZNF589, ZNF609, ZNF611, ZNF648, ZNF662, ZNF697, ZNF7, ZNF704, ZNF710, ZNF76, ZNF770, ZNF775, ZNF787, ZNF831, ZNF836, ZNF846, ZNRF3, ZPBP2, ZSCAN25, ZSCAN31, ZYX, ZZZ3
